Source: Rummagene, which extracts columns of genes from supplementary tables. Genes are given as human symbols even where the study used another organism, and not in the table's order.

Genes (66): AR ARID5B ARNT ATF1 ATF6 BACH1 CEBPB DBP DDIT3 EGR4 ELF1 ETS1 ETV4 FOXD1 FOXF2 FOXI1 FOXL1 FOXN1 FOXO4 FOXP3 FOXQ1 GATA3 GATA4 GZF1 HOXA4 HSF1 HSF2 IL6 MECOM MEF2A MYOD1 NANOG NFIL3 NR1H4 NR6A1 PAX3 PAX6 PAX8 PBX1 POU1F1 POU3F2 POU5F1 PPARG PRDM1 RFX1 SF1 SMAD3 SP3 SRF STAT1 STAT4 STAT6 TAL1 TBP TBX5 TCF4 TEAD2 TTF1 WT1 XBP1 YY1 ZBTB16 ZBTB6 ZIC1 ZIC3 ZNF219
Column: 1752-0509-3-46-S4.xls-Sheet1-Unnamed_5
Caption: lean Pima Indians and obese versus lean mice fed a controlled diet (Table 1) [30-**4**]  Additional file 4DiRE results for gene expression datasets described in Table 1. Full output from the DiRE program showing enriched tfbs for each of the microarray datasets represented in Figure 4  Click here for file

Genes (58): BACH2 BPTF CCDC6 CDC5L CRX DR1 E4F1 EGR3 EGR4 FOXA2 FOXJ1 FOXO1 GATA1 GATA3 GATA6 GLI1 HMGA1 HOXA3 HOXA4 IL6 IRF8 LHX3 MEF2A MEIS1 MYOD1 NFE2 NFIL3 NR1I2 NR6A1 NRF1 ONECUT1 PAX3 PAX4 PAX9 PBX1 PLXNA2 POU3F2 POU6F1 RBPJ REST RUNX1 SP1 SRY STAT3 TAL1 TBP TBX5 TCF3 TEAD2 TLX2 TP53 WT1 YY1 ZBTB14 ZIC1 ZIC2 ZNF143 ZNF219
Column: 1752-0509-3-46-S4.xls-Sheet1-Unnamed_14

Genes (111): A2M ACE ACHE ADRA2A AGT AMY2A APOA1 APOC3 ARSA BDNF C1R C3 CAT CBS CCL2 CCL4 CCL5 CCR1 CCR2 CD14 CFB CHAT CHRM1 CHRNA7 COMT CP CTNNA3 CTSG CXCL1 CXCL12 CXCL8 CYP17A1 CYP19A1 CYP1A1 DLD DLST DVL1 FAS FASLG FGF1 FOS FYN GRIN2B GSK3B GSTO1 GSTO2 HLA-A HLA-DRB4 HMOX1 HSD11B1 HSPA1A HSPA1B HSPA2 HSPG2 HTR2A HTR2C HTR6 ICAM1 IFNG IL10 IL1A IL1B IL1R1 IL1R2 IL4 IL6 INS-IGF2 LIPA LPL LTA MAOA MAOB MAPK8IP1 MAPT MIF MME MMP1 MMP9 MTHFR MTR NCSTN NOS1 NOS2 NOS3 NOTCH4 NQO1 NRG1 NTF3 NTRK1 OLR1 OPRL1 PIK3R1 PLAU PNMT PON1 PON2 PON3 PPARA PPP1R3A PSEN1 PSEN2 PTGS2 PTPRC REN SERPINA1 SOAT1 SREBF1 TNF TP53 TPH1 VEGFA
Column: 1752-0509-3-46-S5.xls-Sheet1-Unnamed_1
Caption: for each phenotype was identified by the GWA meta-analysis across these phenotypes (Additional file **5**)  Additional file 5Comparison of results for Alzheimer's disease, Parkinson's disease and schizophrenia based on GAD or Genome Wide Association studies. Full sets of genes found to be associated with Alzheimer's disease, Parkinson's disease, or schizophrenia based either on the GAD databse or a database only representing results from Genome Wide Association studies  Click here for file

Genes (6): ACE BDNF GAB2 IL1A IL1B MTHFR
Column: 1752-0509-3-46-S5.xls-Sheet1-Unnamed_4

Genes (64): A2M ACE ADH1A ADH1B ADH4 ADRA2A ALDH2 BDNF CACNA1A CCKAR CCKBR COMT CP CSF1R CXCL8 CYP1A1 CYP27A1 CYP2E1 DBH DRD2 DRD3 DRD4 DRD5 EPHX1 EPHX2 FGF20 FTH1 FUT1 FUT2 GBA1 GRIN2B GSK3B GSTA4 GSTM1 GSTO1 GSTO2 GSTP1 GSTT1 GSTZ1 HSPA1A HSPA1B HSPA1L HTR6 IL1B IL2 IL6 MAOA MAOB MAPT MTHFR NDUFV2 NFKB1 NOS1 NOS2 NQO1 PANK2 PON1 PRKN SHH TBP TH TNF TNFRSF1A YWHAH
Column: 1752-0509-3-46-S5.xls-Sheet1-Unnamed_10

Genes (5): DRD2 GBA1 GSTM1 MAOB SEMA5A
Column: 1752-0509-3-46-S5.xls-Sheet1-Unnamed_13

Genes (147): ABAT ACE ACSL4 ADRA1A ADRA2A ADRA2C AKT1 ALDH3A1 ALDH3B1 ALDH5A1 ATF2 BDNF BRAF CACNA1A CCKAR CCKBR CCL2 CHRM1 CHRNA7 CLDN5 CNR1 COMT CTLA4 CYP1A2 CYP2E1 DAO DBH DCC DDC DPYSL2 DRD1 DRD2 DRD3 DRD4 DRD5 EGF ERBB4 FN1 FYN FZD3 GABBR1 GABRA1 GABRA5 GABRA6 GABRB2 GABRG2 GABRP GAD1 GAD2 GLS GLUL GNB3 GRIA4 GRID1 GRIK1 GRIK2 GRIK3 GRIK4 GRIK5 GRIN1 GRIN2A GRIN2B GRIN2C GRIN2D GRM2 GRM3 GRM4 GRM5 GRM7 GRM8 GSK3B GSTM1 GSTP1 HAL HLA-A HLA-DQA1 HLA-DQB1 HLA-DRB4 HMBS HRH1 HRH2 HSPA1A HSPA1B HSPA1L HSPA5 HTR1A HTR1B HTR1D HTR2A HTR2C HTR4 HTR5A HTR6 HTR7 ICAM1 IL10 IL1B IL1R1 IL2 IL2RB IL4 IL6 IMPA2 L1CAM LEP MAOA MAOB MTHFR NOS1 NOTCH4 NPY NRG2 NTF3 NTNG1 NTSR1 PIK3C3 PIP4K2A PLA2G1B PLA2G2A PLA2G4A PLA2G4B PLA2G6 PON1 PPARG PPP2R2B PPP3CC PRODH PTGS1 PTGS2 RELN RXRA RXRB RXRG SNAP25 SNAP29 TAAR6 TAP2 TBP TH TNF TNFRSF1A TP53 TPH1 TSPO TUBA8 VWF YWHAH
Column: 1752-0509-3-46-S5.xls-Sheet1-Unnamed_19

Genes (16): AKT1 DAO DRD1 DRD2 DRD4 GABRB2 GRIN2B HTR2A IL1B MTHFR NRG1 PLXNA2 PPP3CC RELN TP53 TPH1
Column: 1752-0509-3-46-S5.xls-Sheet1-Unnamed_22

Genes (137): AHR AR ARID5B ARNT ATF1 ATF6 BACH1 BACH2 BPTF CCDC6 CDC5L CEBPA CEBPB CRX DBP DDIT3 DR1 E4F1 EGR1 EGR3 EGR4 ELF1 ELF2 EN1 ESRRA ETS1 ETS2 ETV4 FOXA2 FOXC1 FOXD1 FOXD3 FOXF2 FOXI1 FOXJ1 FOXL1 FOXN1 FOXO1 FOXO4 FOXP3 FOXQ1 GATA1 GATA3 GATA4 GATA6 GFI1 GLI1 GUCY2D GZF1 HES1 HMGA1 HOXA3 HOXA4 HOXA7 HSF1 HSF2 IL6 IRF1 IRF7 IRF8 LEF1 LHX3 MAF MAX MECOM MEF2A MEIS1 MYOD1 NANOG NF1 NFE2 NFE2L1 NFIL3 NKX2-1 NKX3-1 NR1H4 NR1I2 NR6A1 NRF1 ONECUT1 PATZ1 PAX1 PAX3 PAX4 PAX6 PAX8 PAX9 PBX1 PEBP1 PLXNA2 POU1F1 POU3F2 POU5F1 PPARA PPARG PRDM1 RBPJ REPIN1 REST RFX1 RUNX1 SF1 SMAD3 SOX5 SP1 SP3 SRF SRY STAT1 STAT3 STAT4 STAT5B STAT6 TAL1 TBP TBX5 TCF12 TCF3 TCF4 TEAD2 TEF TLX2 TNFRSF25 TP53 TRIM63 TTF1 WT1 XBP1 YY1 ZBTB14 ZBTB16 ZBTB6 ZIC1 ZIC2 ZIC3 ZNF143 ZNF219
Column: 1752-0509-3-46-S6.xls-Sheet1-Unnamed_1
Caption: as described in Table 1 was accessed from the publication associated with the datasets [30-3**6**]  Additional file 6Collapsed transcription factor binding site (tfbs) annotation based on similarity in matrices found in TRANSFAC. A file containing original TRANSFAC matrix names collapsed to annotated matrix names used in the current analysis  Click here for file

Paper: PMC2680807
